Paper: PMC12001008
Source: Rummagene, which extracts columns of genes from supplementary tables. Genes are given as human symbols even where the study used another organism, and not in the table's order.

Column: ADBI-9-2400814.nxml-Table_1-Protein_Gene_name
Genes (57): ACSS3 AK2 ANXA3 APOD APRT AZGP1 C1QC C4A CAPG CAPS CAVIN1 CAVIN2 CD44 CLU CLYBL COL6A3 CP CPNE3 CTSZ DNASE2 DPP3 DUT EDF1 FLNC FUBP3 GALM GGT5 HINT1 HOGA1 ICAM1 LGALS3 LMNB1 LPCAT2 LYZ MACROH2A1 MSN MYLK NAMPT PAICS PLCD1 PLP2 PRCP PRDX6 PRPSAP2 RDX RNF13 RPE SCARB2 SCIN SLC14A1 SNAP23 SOD3 SRSF7 STARD10 SUCLG2 TGM2 TPP1

Column: ADBI-9-2400814.nxml-Table_2-Protein_Gene_name
Genes (36): ABCB6 ACBD3 ACHE AP3M1 APOE ARFIP2 ARMCX3 ATL1 CLPTM1 DBN1 DGKZ DNAJC10 DYNC1LI1 EIPR1 HMGCS1 KCNQ2 LINGO1 MAP6 MRPL13 OSBP PALM2AKAP2 PDZD8 PRMT1 RAB3GAP2 RAP1GAP SNAP91 STXBP5 SYNJ1 TNR UBQLN2 VPS45 WDR17 WDR44 YARS1 YWHAH YWHAZ

Column: ADBI-9-2400814-s001.xlsx-cell_types-Unnamed_1
Genes (12): APP DDC GFAP MAPT MBP NEFH NEFL NEFM PLP1 S100B SNCA TH

Column: ADBI-9-2400814-s001.xlsx-ANOVA-Unnamed_1
Genes (151): ABCB6 ACBD3 ACHE ACSS3 AK2 ALOX5AP ANXA3 AP3M1 APEH APOD APOE APRT ARFIP2 ARHGDIB ARMCX3 ATL1 ATP2B2 AZGP1 BLVRB C1QC C4A CAPG CAPS CAVIN1 CAVIN2 CD44 CLPTM1 CLTB CLU CLYBL COL6A3 COXFA4 CP CPNE3 CTSZ DBN1 DENR DGKZ DHRS11 DNAJC10 DNASE2 DNM1 DPP3 DUT DYNC1LI1 ECH1 EDF1 EIF3E EIPR1 EML2 ENTPD2 ERAP1 FAM120A FAM169A FGF1 FLNC FUBP3 G6PD GALM GFUS GGT5 GNAQ GRIA2 GSN GYG1 HINT1 HLA-B HLA-DRB1 HMGCS1 HOGA1 ICAM1 IVD KCNQ2 LGALS3 LINGO1 LMNB1 LPCAT2 LRRC59 LYZ MACROH2A1 MAOB MAP6 MMAB MRPL13 MRPS24 MSN MYLK NAMPT NANS NBEA NDUFA11 NDUFB7 NEDD4L NES NTM OSBP PAICS PALM2AKAP2 PCCB PDLIM5 PDZD8 PEG10 PLCD1 PLP2 PPT1 PRCP PRDX6 PRMT1 PRPSAP2 PSMD4 RAB1A RAB3GAP2 RAP1GAP RDX RNF13 ROGDI RPE SCAMP4 SCAMP5 SCARB2 SCIN SEPTIN10 SH3BGRL2 SLC13A5 SLC14A1 SLC1A2 SMC1A SNAP23 SNAP91 SOD3 SPR SRSF7 STARD10 STRN3 STXBP5 SUCLG2 SYNJ1 TGM2 TLN2 TNR TPP1 TYMP UBFD1 UBQLN2 VPS45 WDR17 WDR44 XPNPEP1 YARS1 YWHAH YWHAZ

Column: ADBI-9-2400814-s001.xlsx-young_vs_old_ttest-Unnamed_1
Genes (554): A1BG ABCA8 ABCB6 ABCD3 ACAN ACBD3 ACHE ACSL4 ACSS3 ACTN4 ACTR3 ACY3 ADCY2 ADO AGPAT3 AGT AHNAK AIMP2 AK2 AK4 ALDH6A1 ALDH9A1 ALDOA ALOX5AP ANXA1 ANXA11 ANXA2 ANXA3 ANXA4 ANXA5 ANXA7 AP2B1 AP3B2 AP3M1 APBA1 APEX1 APOD APOE APRT ARCN1 ARF5 ARFGEF1 ARFGEF2 ARFGEF3 ARFIP2 ARHGDIB ARMCX3 ASAH1 ASS1 ATL1 ATP1A1 ATP1B2 ATP2B2 ATXN2 ATXN2L AZGP1 BASP1 BDH2 BKGD BLTP3B BLVRB BMERB1 BRSK2 BTBD17 C1QC C4A CACNB1 CAP1 CAPG CAPN1 CAPN2 CAPN5 CAPS CASKIN1 CAT CAVIN1 CAVIN2 CBARP CBS CCS CCT5 CCT6A CCT7 CD109 CD44 CDC42 CDC42EP2 CDH2 CDH20 CEP41 CFAP20 CKAP5 CLASP2 CLCC1 CLCN7 CLPTM1 CLPTM1L CLSTN1 CLTB CLU CLUH CLYBL CMPK1 CNBP CNRIP1 COASY COL1A2 COL6A3 COPS6 CORO1A CORO7-PAM16 COTL1 COXFA4 CP CPEB3 CPNE3 CPT1C CPT2 CPVL CRKL CRMP1 CTNND1 CTSZ CYCS DAB2IP DBN1 DBNDD1 DCAF7 DDAH1 DENR DGKZ DHRS11 DHRS4 DIRAS1 DMXL2 DNAJB14 DNAJB2 DNAJC10 DNASE2 DNM1 DNM1L DPP10 DPP3 DUT DYNC1LI1 ECH1 ECHDC1 ECI2 EDF1 EEF1D EEF1G EFEMP1 EHD3 EIF3A EIF3E EIF4G1 EIF5B EIPR1 ELAPOR2 ELFN2 ELMOD1 ENTPD2 EPRS1 ERAP1 ESD ETFA EXOC4 EXOC8 EZR FABP5 FAH FAM120A FAM169A FAM241B FARSB FBN1 FGA FGB FGF1 FHIT FHL1 FKBP2 FLNA FLNB FLNC FN1 FOLH1 FUBP3 FXR1 G6PD GAA GABBR1 GABRB1 GALM GAP43 GATM GCDH GFAP GGACT GGT5 GNAQ GOLGA3 GPC1 GPM6A GPRIN1 GPRIN3 GPX1 GRIA2 GRM5 GRPEL1 GRSF1 GSK3B GSN GSTT1 GYG1 H3-3B HABP4 HAPLN2 HDGF HDGFL3 HDHD2 HERC4 HEXB HINT1 HINT2 HLA-A HLA-B HLA-DRB1 HMGCS1 HNRNPC HOGA1 HP HP1BP3 HSP90AA1 HSPB1 HSPB6 HTT ICAM1 IDH3G IGSF9B IQGAP1 IRGQ ITGA6 ITGA7 ITGAV ITPKB IVD KANK4 KARS1 KATNB1 KCNQ2 KGD4 KYAT1 LAMA5 LAMB2 LAMC1 LAMTOR5 LAP3 LARS1 LETM1 LGALS3 LGALS8 LGI4 LHPP LINGO1 LMAN2 LMNA LMNB1 LMNB2 LPCAT2 LRRC47 LRRC59 LSM12 LSM2 LSS LYZ MACROH2A1 MAOB MAP2 MAP2K7 MAP6 MARK1 MARK2 MAST3 MBP MCEE MDH1 ME1 MESD MGST3 MINDY1 MMAB MOB4 MPI MPP1 MRE11 MRPL13 MRPS24 MSI2 MSN MT-ATP8 MT-ND6 MTAP MTMR10 MYH14 MYH9 MYLK NACAD NAMPT NANS NAPRT NBEA NCAM1 NCKIPSD NDRG1 NDUFAF4 NDUFB10 NDUFB7 NDUFC2 NDUFS8 NEDD4L NES NFU1 NHERF1 NID2 NIPSNAP1 NME1-NME2 NNT NOL3 NUDT16 NUMA1 NUMB OGT OPA1 ORM1 OSBP P2RY12 PAICS PALM2AKAP2 PARP1 PAXX PBXIP1 PC PCBD1 PCCB PCNA PCYOX1 PDE2A PDLIM5 PDXK PDZD8 PEG10 PFKFB2 PFN1 PGD PGM2 PHPT1 PHYHD1 PI4KA PIP4P1 PIP4P2 PITPNA PITPNM1 PITRM1 PKM PLCD1 PLEC PLEKHA5 PLP2 PPIA PPIF PPP1R12A PPP1R21 PPP1R9B PPP2R2A PPP2R2D PPP2R5C PPP6R1 PPT1 PRCP PRDX6 PREB PRKACA PRKN PRMT1 PRODH PRPSAP1 PRPSAP2 PRRC2C PRRT1 PRUNE2 PSMB5 PSMC1 PSMC2 PSMD1 PSMD3 PSMD4 PTGDS PTGES3 PTPRD PURG RAB1A RAB2B RAB30 RAB33A RAB3GAP2 RABEP1 RAN RAP1GAP RAP1GAP2 RAP1GDS1 RARS1 RBP1 RDX REEP1 REEP5 RENBP RETREG2 RHBDD2 RIMS1 RNASET2 RNF13 ROGDI ROMO1 RPE RPN2 RPS10 RTL8C RTN1 RTN4 SARAF SBDS SCAMP5 SCARB2 SCIN SDHAF2 SEC16A SEC24C SEC61B SELENBP1 SEPTIN10 SEPTIN2 SERBP1 SERPINA3 SERPINC1 SERPINE2 SGIP1 SGSH SH3BGRL2 SH3GL2 SHFL SHOC2 SLC13A5 SLC14A1 SLC1A2 SLC25A23 SLC44A2 SMAP1 SMC1A SMYD3 SNAP23 SNAP91 SNCA SNX6 SOD3 SORCS2 SPAG9 SPON1 SPR SRP72 SRPK2 SRPRA SRPRB SRSF11 SRSF7 SRSF9 STARD10 STAU2 STOM STRAP STRN3 STX1A STX8 STXBP5 SUCLG2 SUMF2 SUOX SYNGR1 SYNGR3 SYNJ1 SYNM SYT12 TAGLN2 TAPBP TBCA TBCC TCP1 TGM2 TIMCC TKT TLN2 TMEM163 TMEM33 TNPO2 TNR TPM1 TPM2 TPP1 TPX2 TRAF3 TRAPPC8 TRAPPC9 TRIM3 TRIM32 TUBA1B TUBA3E TUBB6 TXNRD1 TYMP UBAP2L UBE3C UBFD1 UBQLN2 UFC1 UROS USP15 USP46 USP9X UTRN VAMP1 VAMP4 VBP1 VDAC2 VGF VIM VPS13A VPS35 VPS45 VPS50 VPS53 VPS8 VTI1B VWF WASF3 WDR13 WDR17 WDR44 XPNPEP1 YARS1 YIF1B YWHAH YWHAZ ZDHHC20 ZZEF1

Column: ADBI-9-2400814-s001.xlsx-increased_old_annotated-Unnamed_1
Genes (105): ACTN4 AGT AK4 ANXA5 APEX1 ASAH1 C1QC C4A CAPG CAPN1 CAPN2 CAT CCS CD44 CDH20 CLU COL1A2 COL6A3 COTL1 CP CTSZ CYCS DDAH1 DNAJB2 DNM1 DPP3 EZR FBN1 FGA FGB FGF1 FLNA FLNB FLNC FN1 GAA GFAP GGACT GPX1 GSN HEXB HINT2 HLA-A HLA-B HLA-DRB1 HP HSPB1 HSPB6 IQGAP1 ITGA6 ITGA7 ITGAV LAMA5 LAMB2 LAMC1 LGALS3 LGALS8 LYZ MBP MSN MYH14 MYH9 MYLK NAPRT NCKIPSD NDRG1 NDUFAF4 NDUFB10 NDUFB7 NDUFS8 NES NFU1 NHERF1 ORM1 PFN1 PLEC PRCP PRDX6 RDX RNF13 ROMO1 SCARB2 SCIN SDHAF2 SEPTIN10 SEPTIN2 SERPINA3 SERPINC1 SGSH SYNM TAGLN2 TBCA TBCC TGM2 TMEM33 TPM1 TPM2 TPP1 TUBA3E TUBB6 TXNRD1 TYMP UFC1 UTRN VIM

Column: ADBI-9-2400814-s001.xlsx-decreased_old_annotated-Unnamed_1
Genes (106): AP2B1 AP3B2 AP3M1 ARCN1 ARFGEF1 ARFGEF2 ARFGEF3 ARFIP2 ARMCX3 ATL1 ATXN2 BRSK2 CAP1 CCT5 CCT6A CCT7 CLCN7 CLSTN1 CLTB CLUH CORO1A CORO7-PAM16 CTNND1 DENR DNM1 DNM1L EEF1D EEF1G EIF3A EIF3E EIF4G1 EIF5B EIPR1 EXOC4 EXOC8 FAM120A FAM241B FXR1 GAP43 GOLGA3 GPRIN1 GPRIN3 HABP4 HTT IGSF9B KATNB1 LARS1 MAP6 MSI2 NCAM1 NUMB OPA1 PFN1 PIP4P1 PITPNM1 PPP1R21 PPP1R9B PRKN RAB2B RAB30 RAB33A RAB3GAP2 RABEP1 RETREG2 RIMS1 RTN1 RTN4 SARAF SCAMP5 SEC16A SEC24C SEC61B SERBP1 SERPINE2 SH3BGRL2 SMAP1 SNAP91 SNX6 SPAG9 SRP72 SRPRA SRPRB STAU2 STX1A STXBP5 SYNGR1 SYNGR3 SYT12 TLN2 TMEM163 TRAF3 TRAPPC8 TRAPPC9 TRIM3 TRIM32 UBAP2L VAMP4 VGF VPS13A VPS35 VPS45 VPS50 VPS53 VPS8 WASF3 YIF1B

Column: ADBI-9-2400814-s001.xlsx-young_vs_middle_aged_ttest-Unnamed_1
Genes (536): AAK1 ABCA2 ABCA8 ABCB6 ABCD3 ABHD16A ACBD3 ACHE ACIN1 ACSL3 ACSL4 ACSS3 ACTN2 ACTR1B ACY3 ADAM10 ADCY2 ADGRL3 AGT AHCYL2 AIG1 AK2 ALDH6A1 ALDOA ALOX5AP AMPH ANXA3 ANXA4 ANXA7 AP2B1 AP3B2 AP3M1 APBA1 APEH APOD APOE APRT ARFGEF2 ARFGEF3 ARFIP2 ARHGAP35 ARHGDIB ARL6IP5 ARMCX3 ARPC1A ARPC5 ARPC5L ATAD3A ATL1 ATP1B2 ATP2B2 ATP2C1 ATP5PD ATXN2L AZGP1 BABAM2 BCAP31 BLTP3B BLVRB BMERB1 BPNT1 BRAF C1QC C4A CA11 CACNA2D2 CACNA2D3 CACNB1 CALR CALU CAP1 CAPG CAPN2 CAPS CAPZA2 CASKIN1 CAVIN1 CAVIN2 CBR1 CCM2 CCS CD44 CD99L2 CDH11 CDIPT CDK5 CELF2 CEP41 CHMP2A CIB1 CISD1 CLASP2 CLCN6 CLCN7 CLPTM1 CLPTM1L CLTB CLU CLUH CLYBL CMBL CNTNAP2 COL1A1 COL1A2 COL6A1 COL6A3 COPA CORO1A CORO1C COXFA4 CP CPNE3 CPT1C CPT2 CPVL CRIP2 CRYAB CTSD CTSZ CTTN CUL5 CYB5B CYFIP2 DAB2IP DBN1 DBNDD1 DCAF7 DDB1 DENND5A DGKQ DGKZ DHRS11 DHRS4 DIRAS1 DLG2 DLGAP4 DMXL2 DNAJC10 DNAJC6 DNASE2 DNM1 DNM2 DOCK10 DPP10 DPP3 DPY19L1 DPYSL3 DST DUT DYNC1I1 DYNC1LI1 EDF1 EEFSEC EIF4A2 EIF4B EIF4G1 EIF5B EIPR1 ELAPOR2 ELMOD1 EMC3 EML2 ENO3 ENTPD2 EPB41L1 ERAP1 ESYT2 EXOC4 FAM234B FBL FBXL15 FBXL16 FDX2 FGF1 FHL1 FKBP15 FLNC FSD1L FUBP3 G6PD GABRB1 GALM GAP43 GBA2 GDI1 GFUS GGT5 GGT7 GLOD4 GLTP GNAQ GNB4 GOLGA3 GPC1 GPM6A GPR158 GPR37L1 GPRIN1 GPX1 GRIA2 GSK3B GSN GTF2I GUK1 GYG1 H3-3B HACD3 HACL2 HADHB HAPLN2 HCLS1 HDGFL3 HDHD2 HERC4 HINT1 HIP1 HLA-DRB1 HMGCS1 HNRNPH2 HOGA1 HP1BP3 HPCAL4 HSPA12B HSPA2 HTT HUWE1 ICAM1 IDH3G IGF2R IGSF9B ILF3 ILK IMMT IQGAP1 IVD KCNQ2 KIAA1217 KIF1A KIF5A KLC4 KPNA4 KRT10 L3HYPDH LANCL2 LARP1 LCMT1 LGALS3 LINGO1 LITAF LMAN2 LMNB1 LPCAT2 LRRC59 LSM3 LSM7 LUC7L LYRM1 LYZ LZIC MACF1 MACROH2A1 MAGI1 MAOB MAP1A MAP1LC3A MAP2 MAP2K7 MAP6 MAP6D1 MAPRE1 MARCHF5 MARK1 MARK2 MAST1 MAST3 MBOAT7 MCAM MDH1 MIA3 MIF MINK1 MLF2 MLLT11 MLYCD MOB4 MROH1 MRPL13 MRPL22 MRPS22 MRPS24 MSN MT-ATP8 MT-ND6 MTCL3 MTOR MX1 MYH14 MYH9 MYLK NAA50 NAAA NAMPT NANS NAPB NAPEPLD NBEA NCAM1 NDRG1 NDUFA11 NDUFAB1 NDUFAF4 NDUFB7 NEK9 NES NFASC NIBAN2 NID2 NISCH NNT NOVA1 NPEPL1 NPLOC4 NTM NUDT16 OCIAD1 OPA1 OPCML OSBP OSBPL8 OTUD7B PAICS PALM2AKAP2 PARK7 PARP1 PBXIP1 PCCB PCDH10 PCDH9 PCMT1 PCNA PDE2A PDHX PDXK PDZD8 PFKFB2 PFN1 PFN2 PGD PGM3 PHPT1 PIP4K2A PITPNM1 PITRM1 PKM PLCB1 PLCD1 PLCD3 PLEKHA5 PLP2 PPIL1 PPP1R12C PPP1R21 PPP1R9B PPP2R2A PPP2R2D PPP2R5C PPP6R1 PPT1 PPTC7 PRAF2 PRCP PRDX6 PRMT1 PRNP PRODH PROS1 PRPSAP1 PRPSAP2 PRUNE2 PSMA4 PSMB5 PSMC1 PSMD14 PSMD4 PTGDS PTGES3 PTK2B PTRHD1 QDPR RAB18 RAB1A RAB33A RAB3GAP2 RAB6A RAB6B RABEP1 RABGGTA RACK1 RALB RAP1GAP RAP1GAP2 RDX REEP1 RELL2 RETREG2 RFK RHBDD2 RIMS1 RNASET2 RNF13 RNPEP ROMO1 RPE RPL36 RPL38 RPN2 RPS21 RPS27L RPS7 RRM2B RTCB RTL8C RTN3 RTN4 S1PR1 SCAMP2 SCAMP4 SCAMP5 SCARB2 SCIN SEMA4A SEPTIN10 SEPTIN2 SERPINA3 SERPINB1 SERPINE2 SFXN1 SGIP1 SH3BGRL2 SH3GL2 SHOC2 SLC13A5 SLC14A1 SLC1A2 SLC25A23 SLC44A1 SLC44A2 SLC6A11 SLFN12L SMAP1 SMC1A SNAP23 SNAP91 SNTB2 SOD3 SPAG9 SPG7 SPON1 SPR SRP14 SRSF7 SSB STAMBP STARD10 STAU2 STRAP STRN3 STX8 STXBP5 SUCLG2 SUGT1 SUMF2 SYNGR3 SYNJ1 SYT12 TAOK1 TAPT1 TBCE TBK1 TEX2 TGM2 THBS4 TIMM13 TKFC TKT TLN2 TMED4 TMX4 TNR TOLLIP TPP1 TRAPPC8 TRIM25 TRIM3 TUBA3E TUBB2A TUBB2B TUBB6 TXNRD1 TYMP UBA5 UBE2D2 UBE2D3 UBE2N UBE2O UBE2Z UBQLN2 UCHL5 UFC1 UGGT1 UGT8 UROD UROS USP9X VAMP1 VDAC1 VDAC2 VPS13A VPS18 VPS45 VPS50 VPS52 VPS53 VTI1B WDR13 WDR17 WDR26 WDR44 XPNPEP1 YARS1 YWHAG YWHAH YWHAZ ZC2HC1A ZC3H15 ZDHHC20

Column: ADBI-9-2400814-s001.xlsx-middle_aged_vs_old_ttest-Unnamed_1
Genes (120): ADAM23 APEH ARHGEF7 ARL15 ATG2B ATP2B2 CA4 CCT4 CCT5 CLSTN1 CLSTN3 CLYBL COMTD1 CORO7-PAM16 CSNK1G1 CYRIB DDI2 DENR DHTKD1 DOCK9 DYNC1LI1 ECH1 EIF2S3 EIF3A EIF3E EIF3H ELFN2 EMC10 EML2 EVI5L FAIM2 FAM120A FAM169A FLNA FN1 GABBR1 GALNT2 GATD1 GET3 GFUS GLUL GOLPH3L GRPEL1 GSTT1 HIP1R HLA-B HMOX2 HSPB8 IQGAP1 ISCA1 ITGAV KCNJ6 KYAT1 LAMTOR5 LDHD LIN7B LRRC47 LSM12 MIA3 MIMS1 MINDY1 MMAB MRPL39 MT-CYB MTMR6 NCKIPSD NDRG4 NDUFA11 NDUFA5 NDUFB9 NEDD4L NEMF NIPSNAP1 NOVA2 NTM NUMB PDLIM5 PEG10 PGAM1 PHKB PHLPP1 PLCB4 PNKD PPA2 PPT1 PSMD4 PTBP2 RAB30 ROGDI RPS20 RTCA RUFY2 SCAMP1 SCAMP4 SEC24B SGSH SHFL SKIC3 SMAD2 SPG7 SPON1 SPRYD7 SRPRA SSBP1 SSR3 STOML2 TAPBP TCP1 TKT TPP1 TWF1 UBE2Z UBFD1 USE1 VAPB VMA21 VPS18 WDR26 YME1L1 ZZEF1

Column: ADBI-9-2400814-s001.xlsx-PD-associated_proteins-Unnamed_1
Genes (16): ATP13A2 ATXN2 CHCHD2 EIF4G1 GRN HTRA2 PARK7 PLA2G6 PRKN RAB39B SNCA SYNJ1 TARDBP TMEM230 UCHL1 VPS35

Column: ADBI-9-2400814-s001.xlsx-Respiratory_chain_proteins-Unnamed_1
Genes (86): ATP5F1A ATP5F1B ATP5F1C ATP5F1D ATP5F1E ATP5ME ATP5MF ATP5MG ATP5MK ATP5PB ATP5PD ATP5PF ATP5PO ATPAF1 ATPAF2 COA3 COA6 COA7 COX17 COX20 COX4I1 COX5A COX5B COX6A1 COX6B1 COX6C COX7A2 COX7A2L COX7C COXFA4 CYC1 CYCS DMAC2L MT-ATP6 MT-ATP8 MT-CO2 MT-CYB MT-ND4 MT-ND5 MT-ND6 NDUFA10 NDUFA11 NDUFA12 NDUFA13 NDUFA2 NDUFA3 NDUFA5 NDUFA6 NDUFA7 NDUFA8 NDUFA9 NDUFAF2 NDUFAF3 NDUFAF4 NDUFAF6 NDUFB1 NDUFB10 NDUFB11 NDUFB2 NDUFB3 NDUFB4 NDUFB6 NDUFB7 NDUFB8 NDUFB9 NDUFC2 NDUFS1 NDUFS2 NDUFS3 NDUFS4 NDUFS5 NDUFS6 NDUFS7 NDUFS8 NDUFV1 NDUFV2 SDHA SDHAF2 SDHB UQCR10 UQCRB UQCRC1 UQCRC2 UQCRFS1 UQCRH UQCRQ
